Paper: PMC6363727
Source: Rummagene, which extracts columns of genes from supplementary tables. Genes are given as human symbols even where the study used another organism, and not in the table's order.

Column: 41598_2018_Article_38329.nxml--LIC_Gene
Caption: Further, out of 638 proteins (nodes) with **5**  Top 35 LIC-human protein-protein interactionsalaScoaXfeoBIGHG1flgIPEAK1gatADOCK11IFT122PHF20L1DVL2TPP1DYSFCOL4A2TMEM33NCF4HLFTNRC6ANPDC1IFT57gcvTZMYM2gpsAhtpXmetXAAKAP8LTACC1pgitgtSNAPC4IMP3uppPxseAUTP6PTBP1
Genes (21): AKAP8L, COL4A2, DOCK11, DVL2, DYSF, HLF, IFT122, IFT57, IMP3, NCF4, NPDC1, PEAK1, PHF20L1, PTBP1, SNAPC4, TACC1, TMEM33, TNRC6A, TPP1, UTP6, ZMYM2
